Paper: PMC10541715
Gene lists read by software from the paper's tables and supplementary files (Rummagene). Names were converted to human gene symbols, whatever the organism studied; row order is not kept.

Column: 13643_2023_2312_MOESM1_ESM.docx-0-
Caption: consultation with an experienced librarian, we developed a comprehensive search strategy (see Additional file **1**)  Additional file 1: Appendix 1. Search strategies. Appendix 2. The guidance for rating quality of reviews using modified version of AMSTAR-2 instrument. Appendix 3. Quality of conduct of included systematic reviews based on modified AMSTAR-2 instrument. Appendix 4. Summary of findings of systematic reviews of observational studies and randomized controlled trials. Appendix 5. Summary of findings of surrogate outcomes. Appendix 6. Subgroup analysis - all-cause mortality (Hooper et al. 2020) [38]. Appendix 7. Subgroup analysis – cardiovascular mortality (Hooper et al. 2020) [38]. Appendix 8. Subgroup analysis - myocardial infarction (Hooper et al. 2020) [38]. Appendix 9. Subgroup analysis - myocardial infarction (non-fatal) (Hooper et al. 2020) [38]. Appendix 10. Subgroup analysis - coronary heart disease (fatal and non-fatal) (Hooper et al. 2020) [38]. Appendix 11. Subgroup analysis - coronary heart disease (fatal) (Hooper et al. 2020) [38]. Appendix 12. Subgroup analysis - stroke (fatal and non-fatal) (Hooper et al. 2020) [38]. Appendix 13. Subgroup analysis - combined cardiovascular events (Hooper et al. 2020) [38]
Genes (19): RPS21 RPS5 RPS16 RPS13 RPS27 RPS28 HTR1E RPS26 RPS18 RPS24 RPS20 RPS19 PSMD1 FAU RPS29 RPS23 RPS25 RPS15 RPS17
